Source: Rummagene, which extracts columns of genes from supplementary tables. Genes are given as human symbols even where the study used another organism, and not in the table's order.

Genes (13): BRAF PIK3CA KRAS PTEN ERBB2 SMAD4 MET ALK FBXW7 TP53 FGFR3 NRAS NOTCH1
Column: 12885_2025_Article_13745.nxml-Table_2-Genes

Paper: PMC11863557
